Paper: PMC11165820
Source: Rummagene, which extracts columns of genes from supplementary tables. Genes are given as human symbols even where the study used another organism, and not in the table's order.

Column: 13046_2024_Article_3081.nxml-Table_1-Gene
Genes (9): SCN1B CACNA1H CACNB2 CACNB3 KCNH2 KCNQ2 KCNS3 SCN2A CACNB1
